Paper: PMC10773609
Source: Rummagene, which extracts columns of genes from supplementary tables. Genes are given as human symbols even where the study used another organism, and not in the table's order.

Column: fcad300.nxml--Unnamed_0
Caption: for predicting the primary endpoint, PDDS score, a MS-specific PRO of disability (Fig. 5, **Table 2**)  LASSO model performance and coefficients of the final feature set for predicting patient determined disease steps (PDDS) scoreAUC (95% CI)SensitivitySpecificityPPVNPVF1-scoreR2 (95% CI)AgeSexRace/ethnicityDisease subtypeDisease durationDMT efficacyPDDS timeAPLP1CCL20CD6CDCP1CNTN2CXCL13CXCL9FLRT2GFAPIL12BMOGNfLOPGOPNPRTGSERPINA9TNFRSF10ATNFSF13BVCAN
Genes (18): APLP1, CCL20, CD6, CDCP1, CNTN2, CXCL13, CXCL9, FLRT2, GFAP, IL12B, MOG, PRTG, SERPINA9, SPP1, TNFRSF10A, TNFRSF11B, TNFSF13B, VCAN
